Paper: PMC6900878
Gene lists read by software from the paper's tables and supplementary files (Rummagene). Names were converted to human gene symbols, whatever the organism studied; row order is not kept.

Column: 12881_2019_926_MOESM3_ESM.xlsx-Non-hotspot_synonymous_mutation-Additional_file_3_Table_S4_List_of_non-hotspot_synonymous_mutations_of_HMCGs_in_TCAGA_dataset
Caption: evaluate the conservation of hotspot mutations, neutral synonymous mutations of 86 HMCGs in 1000G (2**3**)  Additional file 3: Table S4. List of non-hotspot synonymous mutations of HMCGs in TCAGA dataset
Genes (84): NAB2, MCMDC2, NRXN1, ARHGAP5, KCNMA1, CHEK2, GSTM5, LCP2, MLLT3, RPGR, ACTR3B, TMEM67, SCARA5, MXRA5, RIMS2, OPRM1, ILF3, ADAM22, CCR5, KIF21B, RGPD4, LAMA5, TRIOBP, NME3, SOAT2, VWA5B2, PCLO, WHRN, ZNG1A, OGG1, CDC42BPA, RNF38, RGS7, SKIDA1, CADM1, SFRP1, SLC26A5, ANK2, PTGER3, CHST13, USF3, NRSN1, HCRTR1, UBE3B, SVEP1, HSPA8, FYB1, AKR1B1, ADAT3, UPF3A, TMEM130, RERGL, LIAT1, NRXN2, TMEM200A, DNM1, TNRC18, HMGB3, CLHC1, PTK7, KRTAP4-11, MGAM, PCSK5, PARD3B, TP53, TRIM10, PWWP2B, PCDH11X, TPD52L3, GCOM1, KPNA2, TTN, LBX1, CACNA1A, ADAM28, NKX3-2, SCN2A, MYB, SP9, ATP2B3, ALDOC, NLRP7, DTNA, KMT2C

Column: 12881_2019_926_MOESM2_ESM.xlsx-Neutral_synonymous_mutations-Additional_file_2_Table_S3_List_of_neutral_synonymous_mutations_of_HMCGs_in_1000G_dataset
Caption: evaluate the conservation of hotspot mutations, neutral synonymous mutations of 86 HMCGs in 1000G (**2**)  Additional file 2: Table S3. List of neutral synonymous mutations of HMCGs in 1000G dataset
Genes (59): GSTM5, FYB1, WHRN, MGAM, RPGR, ANK2, UBE3B, TTN, PCSK5, HSPA8, NIBAN3, CDC42BPA, NRXN1, PTGER3, LIAT1, SCN2A, OPRM1, HCRTR1, LCP2, KCNMA1, CHST13, ATP2B3, PCDH11X, LAMA5, KIF21B, ADAT3, MXRA5, TMEM200A, RGPD4, NKX3-2, GCOM1, RIMS2, NME3, ZNG1A, PARD3B, CACNA1A, PCLO, SVEP1, NRXN2, KPNA2, MLLT3, TNRC18, TMEM67, TRIOBP, SOAT2, PTK7, USF3, KMT2C, SP9, SCARA5, LBX1, NLRP9, TMEM130, ADAM28, ILF3, NLRP8, TRIM10, NLRP7, PWWP2B
